Paper: PMC12011354
Source: Rummagene, which extracts columns of genes from supplementary tables. Genes are given as human symbols even where the study used another organism, and not in the table's order.

Column: nihms-2057988.nxml--Nr
Genes (7): C4A, C9, C2, C6, C5, C7, C3
